Paper: PMC7400074
Source: Rummagene, which extracts columns of genes from supplementary tables. Genes are given as human symbols even where the study used another organism, and not in the table's order.

Column: ol-20-03-2888.nxml--Gene_symbol
Caption: either S or P in the two low invasive cell lines, were roughly extracted. **Table II**  20 genes arranged in descending order of FC in a comparison of S and P in the high invasive groupIL32CCBE1PTX3FRMD5TMEM163NRG1G0S2DIO2SDC2DCDC2ITGAMLAMB3DCLK1SLC6A6ARHGDIBIL1ACOL12A1
Genes (17): DCLK1, NRG1, IL32, G0S2, SDC2, LAMB3, COL12A1, ITGAM, FRMD5, TMEM163, IL1A, PTX3, DCDC2, SLC6A6, DIO2, ARHGDIB, CCBE1
